Paper: PMC6119500
Gene lists read by software from the paper's tables and supplementary files (Rummagene). Names were converted to human gene symbols, whatever the organism studied; row order is not kept.

Column: v1.xml-Table_2-Protein
Genes (11): AK4 ANKRD40 BCL2L1 FBXO2 HSPB2 IGFBP5 ITPK1 KIF5B SASH1 SLC6A12 VAT1
